Paper: PMC7137343
Source: Rummagene, which extracts columns of genes from supplementary tables. Genes are given as human symbols even where the study used another organism, and not in the table's order.

Column: 12943_2020_1183_MOESM1_ESM.doc-2-Gene
Caption: as a control. To knock down circSEPT9, siRNAs targeting back splice junction of circSEPT9 (si**1**)  Additional file 1: Table S1. Sequences of siRNAs and shRNAs used in this study. Table S2. Primer sequences used in qRT-PCR and PCR analysis. Table S3, RNA-seq data of dysregulated circRNAs in TNBC tissues
Genes (281): RPS6KA5, ARHGAP5, ITGB6, RNF138, SACS, MIB1, SENP6, PRKAR1B, NEIL3, PTPRM, BRAF, MANBA, TEX9, N4BP2L2, STAC2, FANCL, POLI, GATAD2B, EXOC6B, PHC3, GLCE, RNF10, MTMR3, PTPN14, PTPN4, TBC1D14, CCDC7, ACSL3, USP10, KIFAP3, TBCEL, CAMTA1, PHYKPL, CEP85, CSNK1G3, CCDC14, NSD1, SPG21, SUPT20H, ADGRL3, PTK2, FAM53B, PDIA4, COBLL1, PLEKHH2, ABCA6, KPNA5, DYNC1H1, PHACTR4, NSD2, PRRC2C, TGFBR2, NCOA3, HECTD1, ERGIC2, ZFYVE16, DMC1, VPS13C, TUBGCP5, TASP1, ATP9B, ARHGAP10, ZNF514, SEPTIN9, LCLAT1, FAM228B, DOCK1, CHST15, CHPT1, NAALADL2, AGFG1, MYO9A, MTUS1, SCAF11, PTP4A2, DYNC2H1, SLC19A2, DPP8, ANKRD30A, CCT2, PGAP1, CHD2, ILKAP, FARSA, ZSWIM5, FTO, ZNF880, ZMYM2, CRIM1, PDE1C, LYPLAL1, CCSER2, FER, CGNL1, CAMSAP2, NPHP1, CRPPA, MIER1, APPL1, CHD9, CSF2RA, CACHD1, PIK3R1, KATNAL1, DYNC2I1, CACTIN, EP300, SUCLG2, KIT, SH3D19, DOCK7, SLC39A8, PIK3C2G, USP32, INTU, STK39, CANX, TMEM165, ZC3HC1, STK3, MCTP2, GNAQ, HMGCS1, BRWD1, RGL3, PTN, SHOC2, KTN1, TRPS1, TRIO, PIP5K1C, CDC14A, BRWD3, TBCK, TASOR, GFRA1, SMARCC1, TUT4, EPSTI1, SRCAP, MFSD8, CLNS1A, TC2N, CARD6, MAML2, LUZP2, ITGB8, ACVR2A, SEMA3C, PPP4R3A, APBB2, ZNF562, ELF2, DYRK1A, CMTM7, DNAI4, CCSER1, PPP2R2D, DUSP16, USP33, PHKB, MAN1A2, MBTD1, ANKAR, SORBS1, KLHDC1, ZZZ3, OGA, ERBIN, ARHGAP12, NAA35, HPS5, OGDH, ZNF483, LRBA, ZDHHC3, MGA, TANK, INTS6L, ZNF701, SUPT16H, KLHL24, FGFR2, PTPN12, CRBN, HIPK3, PPP1R12B, FHIP1A, CLASP1, RHOBTB3, GRHL2, UACA, BRD10, NTN4, KANK1, YY1AP1, AEBP2, MAPK8, ZKSCAN1, TMTC2, MLH3, CCDC148, CDYL, LIFR, ZNF79, ZCCHC2, SNRK, KCNK2, KDM6A, SYNE2, DTWD1, RBPMS, OAT, MYO9B, SMAD5, PGAP3, DOCK5, APLF, FOXJ3, SPECC1, SPATA7, MNAT1, GAB1, TBC1D5, RERE, STAG1, GUCY1A1, SLC33A1, SSBP2, PPWD1, TLL1, HYCC1, ZRANB1, ATXN10, FGD4, SENP2, KITLG, FIG4, ZCCHC4, PLXDC2, DMD, FKBP8, RBBP8, UBQLN1, EPB41L2, UGGT1, RBM39, ZMYM4, UBE2D2, EIF4E3, PAN3, NTRK2, CDC42BPA, NF1, RHBDD1, EML5, MPPED2, ADD3, NFIB, SPPL3, SLC12A2, ZNF823, BPTF, MED13, FBXW7, UTRN, DPYD, IPO9, IFI30, EDIL3, PARD3, DAP3, KDM4C, CAPRIN1, CDYL2, PRELID2, OMA1, ZNF208, DDX6, CTBP1, FOXP1
